Paper: PMC12335558
Gene lists read by software from the paper's tables and supplementary files (Rummagene). Names were converted to human gene symbols, whatever the organism studied; row order is not kept.

Column: 41698_2025_1060_MOESM2_ESM.xlsx-Table_S3-Supplementary_Data_3_The_core_driver_gene_set_for_25_cancer_types; 41698_2025_1060_MOESM2_ESM.xlsx-Table_S4-Unnamed_2
Genes (25): AKAP9, ANK2, ANK3, APC, APOB, BRAF, CACNA1E, COL6A3, DMD, DST, KRAS, LAMA1, NEB, NF1, PIK3CA, PTEN, PTPRD, RELN, RYR1, RYR2, RYR3, SPTA1, TP53, TTN, ZFHX3
